Source: Rummagene, which extracts columns of genes from supplementary tables. Genes are given as human symbols even where the study used another organism, and not in the table's order.

Genes (10): BCAS1, BMPR1B, C19orf33, CLCF1, LMCD1, POLD4, SLC4A8, SMYD3, VTI1B, ZBTB18
Column: v1.xml-TABLE_I-Name

Paper: PMC4918467
